Gene lists read by software from the paper's tables and supplementary files (Rummagene). Names were converted to human gene symbols, whatever the organism studied; row order is not kept.

Genes (7): C2, C3, C4A, C5, C6, C7, C9
Column: scan-19-373-file005_nsaa025.docx-0-Unnamed_0
Caption: intensity and arousal of the stimuli they just viewed in the scanner (see in **Supplementary Table S2**)  Click here for additional data file

Paper: PMC7304508
